Paper: PMC7974517
Source: Rummagene, which extracts columns of genes from supplementary tables. Genes are given as human symbols even where the study used another organism, and not in the table's order.

Column: jcav12p2010.nxml--Gene_symbol
Caption: A ranked gene list was generated by GSEA software. The top **1**  Top 30 DEGs by GSEA analysisSMAD4RFXAPHSF2ZBTB40PITX1MACC1MAP2K4RHOFSESN1PRKNELAC1SRRHELQACSL5GJB3ANXA2CDIP1KLHL22RFESDELP5ASAP2JUPLMO7OSBPL3KRT19LGALS3MAL2VILLSFTA2SELENOP
Genes (30): ACSL5, ANXA2, ASAP2, CDIP1, ELAC1, ELP5, GJB3, HELQ, HSF2, JUP, KLHL22, KRT19, LGALS3, LMO7, MACC1, MAL2, MAP2K4, OSBPL3, PITX1, PRKN, RFESD, RFXAP, RHOF, SELENOP, SESN1, SFTA2, SMAD4, SRR, VILL, ZBTB40
